Paper: PMC9449924
Gene lists read by software from the paper's tables and supplementary files (Rummagene). Names were converted to human gene symbols, whatever the organism studied; row order is not kept.

Column: 42235_2022_Article_253.nxml--No_of_datasets
Caption: Table **9**  Mean fitness valuesPSOD1D2D3D4D5D6D7D8D9D10
Genes (6): CENPX, UBA7, MAB21L3, ACKR2, DIO2, DIO3

Column: 42235_2022_Article_253.nxml--Datasets
Caption: Table **9**  Mean fitness valuesPSOD1D2D3D4D5D6D7D8D9D10
Genes (7): PIPOX, DIO3, UBA7, DIO2, ACKR2, CENPX, MAB21L3
